Paper: PMC10563330
Gene lists read by software from the paper's tables and supplementary files (Rummagene). Names were converted to human gene symbols, whatever the organism studied; row order is not kept.

Column: 12967_2023_4456_MOESM16_ESM.docx-5-Upregulated
Caption: modulator of reactive oxygen species (ROS) [45]) (Additional file 12: Fig. S5A, Additional file **16**)  Additional file 16: Table S1. Significantly expressed genes mentioned on text with P-values. Table S2. Inclusion criteria with periodontal and systemic parameters of both study groups. Table S3. Adverse effects reporting during the 10 days of medication of both study groups. Table S4. Systemic blood markers at baseline, 1 day after treatment (4 days of medication) and 7 days after treatment (10 days of medication). Table S5. Food diary evaluation during the 10 days of medication. Table S6. Up and Downregulated genes related to top enriched GO of bulk RNAseq. Table S7. GCF Luminex statistics
Genes (13): UGT1A9, ID1, EIF2AK2, UGT1A6, MX1, GSTA1, UGT1A8, MX2, HLA-DMA, RSAD2, STAT1, CKMT1B, CXCL10
